Gene lists read by software from the paper's tables and supplementary files (Rummagene). Names were converted to human gene symbols, whatever the organism studied; row order is not kept.

Genes (999): RPL7A, CCT3, ITGB4, RUVBL1, BLMH, C1QB, TAGLN2, PARK7, POLD1, PDLIM5, MRPS34, PFAS, SRSF3, STAT3, NME4, PSMA4, VIM, TSN, ARF6, ME2, YWHAH, RCC2, HSPD1, SDCBP, TUBA4A, SRSF7, NDUFA10, UBA1, RCN1, DTYMK, GLOD4, TXNRD1, BLVRB, RPL14, BZW1, SRC, TRIM21, CYFIP1, PDIA4, NIBAN2, UCHL1, DNAJA2, SND1, UBE2L3, EPDR1, COPG1, SPTBN1, FAH, ARPC3, AARS1, EIF3E, SERPINH1, HNRNPUL1, FARSB, DDX1, SEC13, CAP1, DHX9, PON2, EPHX1, CDIPT, TCP1, PDCD6, GLO1, ETFA, MYADM, PPME1, SLC27A2, TMED9, DLD, LANCL1, KPNB1, CSDE1, NSUN2, MCM5, HAT1, PSMC3, ERGIC1, IPO11, MYH10, ARPC2, MYH14, CPT1A, TIGAR, ESD, NPEPPS, CBR1, TNPO1, SSB, YWHAZ, COPB1, PAFAH1B2, RAB7A, HKDC1, AGR2, MYO5A, CD9, EIF3M, ACAT2, NASP, CCT8, LAMP2, SSBP1, NQO1, EZR, PAPSS2, ESYT1, RPL3, CALR, PIGS, SLC25A5, COPA, NPLOC4, CSTB, NUDT21, SYNCRIP, PUF60, ANP32B, BLVRA, EFHD2, EIF3L, PSMA1, SDHB, TMED10, UBR4, MYO1B, NMT1, SF3B3, SYPL1, RPL27, GPS1, GNPDA1, CROCC, TXNL1, ADH5, NUDT5, SLC25A3, SRPK2, PSMC4, RPL23, CRYZ, PRSS3, HNRNPF, CORO1C, TJP1, AP2A1, HSPA9, ACO2, COMMD9, NCBP1, LACTB, TOMM70, EIF3B, CAV1, RPS16, ATP6V1C1, TRAM1, EIF3I, KATNAL2, HSD17B10, MAT2A, PCYOX1, PDIA6, XPO1, CNP, GALK1, PSMD4, GNB1, IMPDH2, PLEC, HDHD5, MTPN, ECHS1, CLUH, CFL2, REEP5, GLS, RANGAP1, HSP90B1, BCAP31, METTL1, VASP, FBXO22, GAPDH, WARS1, DNPH1, GOT2, AP2M1, ZW10, PPP2R1A, MCM4, HIBCH, EIF3A, PREP, DHX36, TECR, DNAJA1, IPO4, NONO, SNRPD1, COPS3, RPL35A, PAICS, UQCRC1, IGF2BP3, XRCC5, SGPL1, MCM6, EBP, LACTB2, PDCD6IP, ARF4, EPRS1, HSPH1, XRCC6, HSD17B12, RPL9, EIF3F, TGM2, SSR4, CTPS1, PSMD14, TKT, MT-CO2, LXN, PDHB, PRDX4, TNFAIP2, TMEM33, GSTZ1, G3BP1, ACLY, PSMB5, HMOX1, TRIM38, TUBB6, RPL31, CNPY2, RPL13, RPLP1, GDI1, TOMM40, SURF4, PSMC1, CYP4F11, ACOT9, HINT1, API5, GSTP1, TMX1, SRP68, WDR1, CTSD, IDH3B, MID1, SMS, SART3, VPS29, SLC3A2, U2SURP, LMNA, MCMBP, GOLT1B, ASPH, HNRNPK, TUBA1B, MRPL49, MRPL23, IQGAP1, IMPA1, VARS1, CYRIB, ARL2, MGST1, FASN, CS, GALE, FABP5, GCLC, TXNDC5, DECR1, GMPS, CAPZA2, PSME2, RNF213, AKR1B1, ALDH3A2, TUFM, DDB1, CAND1, GOT1, GSTO1, CPPED1, NPM1, OGDH, ATL3, ARL1, ADAM10, CSE1L, SSRP1, TLN1, ITGB1, PFDN2, SLC7A5, ITGA6, SFN, FASTKD4, ACAD9, TPT1, RPL36, AKR1C2, SAE1, DUT, CARS1, ISOC2, NAA15, UGP2, HSPA8, CTSL, PGAM1, LRRC59, VCP, RPL23A, NUCLEOLIN, PARP4, RPS20, ARHGDIA, TUBB3, HADH, PPP1R7, PSMD10, POLRMT, PFN2, MYO1E, PGRMC2, GRWD1, PRKDC, ATIC, UPF1, FLNB, ABCC1, IMMT, MATR3, EIF4A3, C1QBP, HNRNPH2, RARS1, STRAP, S100A11, HDLBP, RPS9, EIF2AK2, SOD2, TWF2, GNPNAT1, RPS17, PPIA, TMEM43, PSMD8, MAP1B, SRP14, LARP1, MYH9, ERO1A, ENO1, RPL29, CLIC1, KYNU, RUVBL2, PTGR1, ALDH16A1, KARS1, PSMA5, CNDP2, ZC3HAV1, LPGAT1, SUSD2, FMR1, HNRNPDL, VPS26A, PLIN3, PTGES3, VDAC1, ATP5F1A, EML4, HARS1, RETSAT, RTRAF, PYCR1, ILF3, ADPGK, BCCIP, SKIC8, UGGT1, RPL5, SFXN1, MT-ATP6, UBE2I, JUP, ATP5PB, TP53I3, RPL27A, ATP1A1, DHX30, EFTUD2, RAB21, PFN1, HSP90AB1, NIPSNAP1, TRIM28, ALDOC, SCFD1, MAT2B, MYOF, TRIM25, SLC29A1, CYB5R3, CYP2S1, GCN1, CTSC, ANP32A, ALDH7A1, IDH1, RAB10, ACTG1, CD63, FH, DARS2, TLCD1, DDX46, ENO2, ABCF2, HADHB, SYT9, LTA4H, ECH1, SEC23A, RAN, SLC25A13, MAPRE1, ALDH1B1, EIF6, PCK2, G6PD, DYNC1H1, NPM3, MSH6, EIF3H, GNB2, EIF4A1, CNTN1, TOP2B, HNRNPAB, KPNA2, CKAP4, TRAF2, APEX1, MTHFD1, S100A10, CLTC, CTNND1, RPL35, GSR, SOD1, AKR1D1, RPS15A, PSMD11, TRAP1, RPS18, SCCPDH, AP3B1, HSD17B4, SLC1A5, PHB1, RPL6, TBCB, ABHD14B, NME1, POLR1C, TM9SF2, HPRT1, HUWE1, STIP1, NAMPT, TIAL1, EIF5B, PTGES2, DHX15, RAC1, PSMA6, CYC1, TMOD3, NUP155, STT3B, TRIM4, ANXA5, PSMC2, NSF, SLC35E1, LGALS1, ATXN10, BUB3, DNAJC10, DNM1L, BKGD, CANX, USP7, ACACA, EIF3D, SEC16A, CCT6A, GSS, CPS1, RPS3, PGLS, RRAS, CDS2, TPM4, KDELR1, TUBB8, DCTN2, PSAT1, TMED2, MPRIP, RPLP2, CYCS, RPS23, ZNF207, PDXK, SQOR, LDHB, PSMD2, MIF, EIF2S1, HSPBP1, ANXA1, MCM2, DIAPH1, NLN, SCO1, RNPEP, PPP2R2A, ALB, RPS7, PRKCSH, RNH1, ETHE1, DDX24, PGD, AKR1A1, RACK1, PLA2G4A, AK2, ATP5PO, GPI, MTCH2, OLA1, USP5, LRPPRC, SORD, ARL8B, AGPS, UGDH, NT5C2, TMEM205, RPL4, HSPB1, HNRNPD, RPS8, MYO1C, IPO5, TM9SF3, ME1, PWP1, FXR1, CSRP1, YARS1, RPS6, CFL1, PPA1, SEC24C, HK1, ACOX3, PTPA, MRPS5, NRDC, PURA, TPM1, ITGA2, RPL10A, CAT, ATP5F1C, UBE2L6, ERMP1, PA2G4, SRP72, GGH, RPL34, COTL1, MSH2, MVP, GFPT1, STAT1, IFIT5, MRPL4, S100A4, EIF3G, PSMB2, ARL6IP5, RPS3A, NAGK, NQO2, PLOD2, POR, TPI1, MRPL44, OTUB1, USO1, CAPNS1, SUPT16H, FTL, TSLIG3A, VAT1, FKBP4, PSMB6, MCM7, IDH2, RPL12, TUBB, TIMM50, ACTN4, EEF1G, ALDH3A1, PEBP1, PDIA3, TPM3, PSME3, CAPZA1, GSN, LBR, PSMC6, SLC25A12, NANS, ADSS2, APMAP, SEL1L, CRK, GRHPR, PRDX6, AIFM1, TXN, RPS24, MYO18A, BSG, FLII, MAN1B1, HYOU1, ATP6V1A, ITPA, AGK, HSPA5, RBBP7, ILF2, YWHAQ, BRIX1, LMAN1, FDPS, PCNA, NAP1L1, AIMP1, AKR1B10, RECQL, MPST, RPS5, GPD2, ITGA3, MYO6, TUBB4B, PCBP1, GLG1, AP2A2, EIF3K, LRRC47, NNMT, IARS2, HACD3, MRPL28, SLC12A2, DNAAF5, SLC25A11, AP3S1, PSMD1, RPN1, DLST, HDGF, PPIB, PRPF8, UNC93B1, IARS1, TARS1, USP14, SERPINB1, RPL18A, RPS19, CARHSP1, IDH3A, ASNS, HADHA, VTA1, RAB5C, SF3B1, MRPL17, PSMA3, RPS25, ARHGAP1, ACADVL, TFRC, DDX17, YWHAB, NUDC, PKM, RPS12, HNRNPA0, ALDOA, ETF1, RPL30, AP3D1, ACTB, AK3, RPL11, MRPL13, PHB2, CPNE3, RPL22, HPGD, CLPTM1L, ANP32E, ARCN1, DPM1, NCEH1, PRPSAP2, CCT5, CLIC4, RPL18, MYBBP1A, FDXR, PFKP, RFC4, DNAJC9, PGK1, SCRIB, CCAR2, ETFB, ALDH2, NDUFB9, NSDHL, ACSL3, PSMB1, LDHA, RPN2, RO60, TST, RPL15, SRSF1, LGALS3, SLC4A7, SLC2A1, PDCD2L, NOP2, ACTN1, MCM3, TUBB4A, LARP4, CA12, ANXA11, FLNA, CCT7, PAFAH1B3, ANXA4, U2AF2, HSPA2, NCKAP1, RDH11, SNX6, ACADSB, SRPK1, BZW2, RER1, AP1G1, PMVK, PGM1, LAMP1, RPL8, MRPL53, PSMD13, DPYSL2, PSMB4, PEPD, RTN4, SLIRP, EHD2, AP2B1, HNRNPH1, RPS15, PRDX1, AKR1C1, PSMD12, GART, ATP5F1B, RAB2A, VKORC1L1, CTSB, MDH2, GLRX3, RPS14, PRDX3, CACYBP, UQCRC2, RBM39, APOBEC3C, CES1, PLS3, PAFAH1B1, HNRNPA3, NAXE, NARS1, PTBP1, FAM120A, PARP1, EEF1A2, ITGB5, PSMD5, MDH1, DDOST, PSMD3, CAD, ACP1, CAPG, FSCN1, GDI2, ERP44, COPE, SNRNP200, PRMT1, CAPN1, HTATIP2, ANXA7, ARHGEF1, GCLM, RPS13, PSMA2, EEF1D, RPL32, UBA2, ELOB, PRDX5, CCT4, NAPA, ACTR2, HNRNPH3, CD44, FARSA, RPL19, PSME1, RPS2, COX20, DARS1, MGST3, CAVIN1, EGFR, COPS5, HSPA4, RBM47, RPL28, GNAS, IGF2BP1, SFPQ, RBBP4, ACAT1, FAHD1, PABPC4, SPR, TM4SF1, DLAT, RSL1D1, SPTAN1, CCT2, ANXA3, POLR2C, TRA2B, RPL7, ASS1, ALDH1A1, KHDRBS1, PPM1G, ATP2A2, GTF2I, SHMT2, TRIP12, LAP3, PFDN5, TBCE, RPL21, PSMD6, AIMP2, RPS11, VPS35, RPSA, COPB2, DDX5, TRIP13, RPL24, PLD3, CAPN2, HSDL2, RTCB, ARPC5, DUSP3, VDAC2, ITGB6, P4HB, MYDGF, LARS1, GAA, SERPINB6, CAPZB, ABCE1, YWHAE, SELENOI, ENO3, RPA3, TNS3, AKR7A2, PSMB3, SNRPA1, LGALS3BP, TALDO1, DPP3, APRT, CERS2, MSN, CYB5B, PYGB, ELAC2, ACO1, RRM1, EEF2, YWHAG, PRPSAP1, ANXA6, PSMC5, FAF2, MAP2K1, MRM3, SDHA, PPP1CB, ISYNA1, SEC61A1, PSMD7, IPO7, PSMB7, ARPC1B, GANAB, QSOX2, DRG1, ACTR3, FLAD1, ACTR1A, DDX6, DSTN, STOML2, MBOAT7, MYL6, MRPL21, HIBADH, AHSA1, THUMPD1, RPA1, SUN2, XPO5, NIT2, EMC1, CDC42, CD59, HNRNPU, HSP90AA1, ACOT7, BAG2, PPP5C, AHCY, MOGS, PNP, PTRH2, AKR1C3, EIF4G1, TFG, VCL, MINPP1, XRN2
Column: 12672_2023_634_MOESM7_ESM.xlsx-Supplementary_Table_4-Table_S4_1007_PTEN_potential_interacting_proteins_using_liquid_chromatography-tandem_mass_spectrometry_LC-MS_MS_analysis
Caption: Additional file 7: Table S4. 1007 PTEN potential interacting proteins using liquid chromatography-tandem mass spectrometry (LC-MS/MS) analysis

Genes (100): NR2C2, HINFP, SAFB2, NFE2L1, MEF2A, ZNF384, E2F4, CDAN1, SRSF4, NFKB2, RELA, USF1, CTCF, XRCC5, BACH1, STAT5A, EWSR1, HDAC8, LMNB2, HOXB9, KAT2B, ARID3A, HMGN1, MEIS2, CITED2, YY2, ZNF180, ZNF395, LMNA, MXI1, PAX3, SOX9, NRF1, HDGF, GATA1, CTBP1, VEZF1, RAD21, NR4A1, HOXD9, TF, HMGN2, POU5F1, RARA, MAFK, ZNF143, ATF3, IRX1, NSD2, PSIP1, TBL1XR1, CHD2, FOXP1, YY1, DROSHA, HNRNPH1, MYT1L, DLX1, RBM14, RBM17, CEBPZ, IRF6, YBX3, GTF2F1, E2F6, UBTF, ZC3H11A, EGR3, HMGN3, ZFX, MAFG, SRSF7, HNRNPL, NR2F2, HMBOX1, TLE2, PTEN, KLF2, MYB, FUS, KLF3, CCAR2, POLR3A, MXD3, BRCA1, SRF, SOX17, RBBP7, SSB, ILF3, NONO, SRSF3, MAX, ZBTB33, SP3, RNF2, FOXK2, HMGA1, ATM, CREB1
Column: 12672_2023_634_MOESM6_ESM.xlsx-Supplementary_Table_3-Table_S3_Enriched_transcription_factors_based_on_differentially_expressed_genes
Caption: Additional file 6: Table S3. Enriched transcription factors based on differentially expressed genes

Paper: PMC9950318
